Source: Rummagene, which extracts columns of genes from supplementary tables. Genes are given as human symbols even where the study used another organism, and not in the table's order.

Genes (10): KALRN, GALNTL6, CCDC80, PDE4DIP, ZBTB37, CBLB, COMMD5, FCRL6, IER5, AIM2
Column: 1471-2350-13-95.nxml--Unnamed_0
Caption: least one less minor allele compared to the mother and affected children. There were 1**4**  Family-specific variants identified in mother and two affected children and variant annotations from ANNOVARGenePDE4DIPFCRL6AIM2ZBTB37IER5CBLBCCDC80KALRNGALNTL6COMMD5

Paper: PMC3563469
